Paper: PMC11562087
Gene lists read by software from the paper's tables and supplementary files (Rummagene). Names were converted to human gene symbols, whatever the organism studied; row order is not kept.

Column: 13148_2024_1772_MOESM2_ESM.xls-Supplementary_Table5-Unnamed_2
Genes (106): ACAA2, ANK3, ANXA3, AP3M1, ARHGAP27, ARHGEF17, ARL14EP, ARMS2, BCAS3, BICC1, BMP4, BTN3A2, C8orf58, CCAR2, CCDC134, CCDC57, CD34, CHDH, CILP2, CNDP2, COL6A1, CTNNB1, DSCAML1, DYNC2I1, ERBB2, FSHB, FXN, GATAD2A, GFRA1, GOLGA3, GPC2, GPD2, GXYLT1, HAPLN4, HIVEP3, HSPA5, HTRA1, IKZF3, JCAD, KANSL1, KCNAB3, KLHDC8A, KNL1, LAMTOR4, LOXL1, LYN, LZTS2, MAD1L1, MAFF, MAPT, MCL1, MRPL28, MST1R, MVB12B, NEUROD2, NIT2, NPAT, ORMDL3, PCBP3, PCCA, PDLIM2, PIK3C2B, PITX3, PLEKHA1, POLR3H, POM121L2, PRMT6, PRRC2A, PSMC3, PTH1R, PXK, QSOX2, RAPSN, RCBTB1, RELT, RPP14, RPRD2, RRAS2, SH3YL1, SIX3, SLC16A3, SLC25A17, SLC44A4, SOX7, STK35, SUSD5, TAPBP, TCAP, TEF, TGFBR1, TMEM267, TNFSF13, TPRA1, TRIM27, TSSK6, UBA7, UBE2I, WBP2NL, YJEFN3, ZBTB22, ZBTB38, ZKSCAN4, ZKSCAN8, ZMAT3, ZNF165, ZSCAN31

Column: 13148_2024_1772_MOESM2_ESM.xls-Supplementary_Table6-Unnamed_2
Genes (41): ABTB1, CCAR2, CCDC12, CCDC32, CD34, CENPM, CHD7, CNDP2, CORO1B, CPSF2, CTNNB1, DDX5, DNAJB12, DUS2, ERGIC3, FAAP100, GSDMB, INKA1, L3MBTL3, MICU1, MRPL12, MXI1, NBEAL2, NPAT, NPLOC4, NR1H3, NUAK2, ORMDL3, PRMT6, RABEPK, RBM39, RPS6KB2, SH3YL1, SIDT2, SNU13, SP4, TAGLN, TMTC4, TNFSF13, UBE2I, ZKSCAN4

Column: 13148_2024_1772_MOESM2_ESM.xls-Supplementary_Table7-Unnamed_4
Genes (5): NPAT, PRMT6, SH3YL1, UBE2I, ZKSCAN4
